Paper: PMC12887105
Source: Rummagene, which extracts columns of genes from supplementary tables. Genes are given as human symbols even where the study used another organism, and not in the table's order.

Column: mmc1.docx-4-Gene
Genes (8): AKT1, BGLAP, BMP2, COL1A1, GAPDH, PECAM1, RUNX2, VEGFA
